Paper: PMC7494975
Gene lists read by software from the paper's tables and supplementary files (Rummagene). Names were converted to human gene symbols, whatever the organism studied; row order is not kept.

Column: fgene-11-00918.nxml--Splicing_factor
Caption: we finally identified six hub SFs, including YBX1, SART1, PRCC, SNRPG, SNRPE, and SF3B4 (**Table 4**)  Counts of SFs correlated with SR-ASEs in correlation networkHSPA1BYBX1SRPK1SART1PRCCILF2SNRPGSNRPESF3B4BUD13INTS4CLK2
Genes (12): BUD13, INTS4, SNRPG, PRCC, SNRPE, CLK2, ILF2, YBX1, SART1, SRPK1, SF3B4, HSPA1B
